Paper: PMC5789325
Source: Rummagene, which extracts columns of genes from supplementary tables. Genes are given as human symbols even where the study used another organism, and not in the table's order.

Column: antioxidants-07-00015.nxml--Protein
Caption: identified using quantitative proteomics: human MFN1 has 15 sites, while MFN2 has 14 sites (**Table 2**)  Human mitochondrial dynamics protein half-lives and ubiquitylation propertiesDRP1Fis1GDAP1MFFMFN1MFN2MiD49MiD51MSTO1MTP18OPA1SLC25A46TBC1D15
Genes (9): GDAP1 MFN1 MTFP1 MFF SLC25A46 OPA1 TBC1D15 MSTO1 MFN2
